Paper: PMC9631729
Source: Rummagene, which extracts columns of genes from supplementary tables. Genes are given as human symbols even where the study used another organism, and not in the table's order.

Column: ao2c03914.nxml--Unnamed_0
Caption: the O 1s peak give information on the nature of the surface oxygen-containing functional groups.28,29**Table 4**  XPS Results for the O 1s Region, Values Given in % of the Total AmountsampleACAC1AC2AC3AC4
Genes (5): ADCY2, ADCY4, ADCY3, ASAH1, ADCY1
